Paper: PMC11498272
Gene lists read by software from the paper's tables and supplementary files (Rummagene). Names were converted to human gene symbols, whatever the organism studied; row order is not kept.

Column: ajplung.00381.2022.nxml-Table_2-Gene_Name
Genes (27): KRT4 SPRR2A KRT6C SPINK5 SPINK7 ABCA12 KRT6B KLK6 SPRR2E KLK7 CALML5 KRT13 FLG2 EMP1 SPRR3 SCEL KRT78 SPRR1A SPRR1B TGM1 KRT16 SPRR2D KRT10 GRHL3 EREG KRT24 CRNN

Column: ajplung.00381.2022.nxml-Table_3-Gene_Name
Genes (14): MGLL PGLYRP4 ECM1 KRT16 CLEC7A IL22RA1 S100A12 S100A9 IL36A BDKRB2 IL1RN C6 S100A8 IL36RN

Column: ajplung.00381.2022.nxml-Table_4-Unnamed_0
Genes (13): CYSRT1 PLBD1 S100A8 PADI1 BDKRB2 CYP2A13 CEACAM5 CEACAM7 CRYBG2 GPRC5B MUC5B ABCA12 ITLN1
